Paper: PMC13682367 (part 1 of 2)
Gene lists read by software from the paper's tables and supplementary files (Rummagene). Names were converted to human gene symbols, whatever the organism studied; row order is not kept.

Column: mmc3.xlsx-ChIP_CT-ENSEMBL
Genes (185): ABTB3 ACACA ACKR3 ACSBG2 ADAM32 ADAMTS3 ADCK1 ADGRL2 ADGRL3 ADGRL4 AGL ALG10B ALK ANKRD6 ANO4 ARAP2 ARG1 ARID5B ARPP21 ATE1 ATP10A AUTS2 B3GALT9 BIRC6 BMPER BTBD3 C10orf143 CAMK2D CATSPERB CATSPERG CATSPERT CCDC60 CCDC7 CCNA1 CCSER1 CDH2 CDH8 CDON CFAP20DC CGGBP1 CMTR2 CNOT4 CNTN6 COA6 CSMD1 CTDSPL CWC22 CWF19L1 DBX1 DGKB DGKI DLG2 DOCK5 DOK6 DSC3 EBF1 EHD1 ELMO1 EP400 ERBB4 EVA1A EVX1 EXOC4 F10 FAM170A FAM50B FAM9C FBXW11 FCHO2 FERMT2 FLI1 FYB1 G3BP2 GALNT8 GCFC2 GFI1 GLI3 GLRA2 GNG12 GRID2 GRM8 HS6ST2 HUNK IDE IDS IGFBP2 IRS4 ITFG1 JAZF1 KCNMB2 KCNS1 KCNV1 KCTD1 KCTD3 LAMTOR3 LDLRAD3 LHFPL3 LMO3 LOC124906010 LRP1B LRRCC1 LTBP1 LZTS1 MAGEB5 MAGI3 MBD5 ME3 MME MYO16 NAV3 NCOA2 NGLY1 NKAIN2 NOL4 NPNT NR5A2 NRG3 OLFM3 OR1L6 OR2T12 OR4E1 OTP OXCT1 PAM PARD3B PBX1 PCDH10 PCDH19 PCSK5 PDE7A PDGFC PDZD2 PIK3C3 PLCZ1 PLEKHA5 POM121L12 PRKD1 PTPRG PTPRZ1 RAB11FIP2 RALYL RBMS3 REDIC1 RFX3 RNGTT RXFP3 SCAPER SDR16C5 SEMA3C SH3GLB1 SKAP2 SLC2A13 SLC35F1 SMARCA2 SND1 SNRK SOHLH2 SORBS2 SPANXN1 SRPK1 ST7L STK31 SULT1B1 TAC1 TECRL TEX11 TGFBR3 THEMIS TMEM114 TMEM37 TNR TOM1L1 TPBG TRPM3 TTBK2 TTC6 TXLNG UBR5 UNC13C VAV1 VCX ZBTB16 ZC3H11D ZNF30 ZNF766

Column: mmc3.xlsx-ChIP_CT-SYMBOL
Genes (184): ABTB3 ACACA ACKR3 ACSBG2 ADAM32 ADAMTS3 ADCK1 ADGRL2 ADGRL3 ADGRL4 AGL ALG10B ALK ANKRD6 ANO4 ARAP2 ARG1 ARID5B ARPP21 ATE1 ATP10A AUTS2 B3GALT9 BIRC6 BMPER BTBD3 C10orf143 CAMK2D CATSPERB CATSPERG CATSPERT CCDC60 CCDC7 CCNA1 CCSER1 CDH2 CDH8 CDON CFAP20DC CGGBP1 CMTR2 CNOT4 CNTN6 COA6 CSMD1 CTDSPL CWC22 CWF19L1 DBX1 DGKB DGKI DLG2 DOCK5 DOK6 DSC3 EBF1 EHD1 ELMO1 EP400 ERBB4 EVA1A EVX1 EXOC4 F10 FAM170A FAM50B FAM9C FBXW11 FCHO2 FERMT2 FLI1 FYB1 G3BP2 GALNT8 GCFC2 GFI1 GLI3 GLRA2 GNG12 GRID2 GRM8 HS6ST2 HUNK IDE IDS IGFBP2 IRS4 ITFG1 JAZF1 KCNMB2 KCNS1 KCNV1 KCTD1 KCTD3 LAMTOR3 LDLRAD3 LHFPL3 LMO3 LRP1B LRRCC1 LTBP1 LZTS1 MAGEB5 MAGI3 MBD5 ME3 MME MYO16 NAV3 NCOA2 NGLY1 NKAIN2 NOL4 NPNT NR5A2 NRG3 OLFM3 OR1L6 OR2T12 OR4E1 OTP OXCT1 PAM PARD3B PBX1 PCDH10 PCDH19 PCSK5 PDE7A PDGFC PDZD2 PIK3C3 PLCZ1 PLEKHA5 POM121L12 PRKD1 PTPRG PTPRZ1 RAB11FIP2 RALYL RBMS3 REDIC1 RFX3 RNGTT RXFP3 SCAPER SDR16C5 SEMA3C SH3GLB1 SKAP2 SLC2A13 SLC35F1 SMARCA2 SND1 SNRK SOHLH2 SORBS2 SPANXN1 SRPK1 ST7L STK31 SULT1B1 TAC1 TECRL TEX11 TGFBR3 THEMIS TMEM114 TMEM37 TNR TOM1L1 TPBG TRPM3 TTBK2 TTC6 TXLNG UBR5 UNC13C VAV1 VCX ZBTB16 ZC3H11D ZNF30 ZNF766

Column: mmc3.xlsx-CUT_Tag_CT_patients-ENSEMBL
Genes (363): ABCC8 ABHD17B ABHD2 ACAA1 ACSL3 ACTR1A ADD3 ADGRF3 ADRA2C AFG3L2 AGFG2 AK3 AKAP6 ALAD ANKRD10 AP2A1 AP3M2 ATF2 ATP12A ATP5IF1 ATP8B3 AXIN1 B9D1 BAIAP3 BBS7 BCAS3 BLVRB BRAT1 BRD3OS BRF1 CA5B CAPS CARS2 CASP9 CBLB CCDC183 CCDC59 CCM2 CDC27 CDH4 CDK16 CENPX CEP131 CEP152 CEP57L1 CEP85 CERS5 CETN3 CGRRF1 CIC CNOT3 CNTNAP2 COL17A1 COL23A1 COL5A1 COQ10A COQ8A CPA6 CPN1 CREB3L2 CREBRF CS CTNNBIP1 CWH43 CYBA CYLD CYTH2 DAGLB DBP DCAF12L1 DCUN1D4 DDA1 DDX39A DEFB115 DEFB125 DEPDC4 DGLUCY DIABLO DNAJB1 DOLPP1 DRC10 DUX4 EBAG9 EDEM1 EEF2K EEF2KMT EFNA3 EGR1 EIF1 EIF5A ELF1 ELL EMB EMILIN2 ENSA ENTPD7 ENY2 ERG28 ESRRA EVI5 EVI5L FAM117A FAM117B FAM228B FAM53C FARP2 FBXL12 FBXO24 FER FLYWCH1 FLYWCH2 FMO5 FOXI2 FRG2B FUBP1 GATAD2A GCA GM2A GMDS GNAI2 GNGT2 GPSM3 GRSF1 GUK1 HABP4 HAPSTR1 HDAC4 HDAC6 HDGFL2 HHAT HINFP HLA-DRA HMG20A HMGA1 HMGB2 HMGCR HNRNPC HNRNPL HSD11B1L HSPA13 HSPD1 HUNK IFT27 IL1RAP IL2RB INAFM1 INCA1 ING1 INPP5A INPP5B ISOC2 ITGAV JAG2 KAT6B KCNC3 KCNIP2 KCNMA1 KCTD9 KDM1B KDM4A KHSRP KIAA0825 KLHL26 KLHL31 KMT5C KPNB1 L3MBTL1 LARP1B LEPROT LIN52 LOC102723475 LRFN4 LRRC42 LUC7L2 LYPD3 MACO1 MAD2L1BP MAMSTR MAP3K11 MAP3K14 MAP3K3 MAP4 MAPKBP1 MBD3L1 MLEC MLH1 MMEL1 MRPL48 MSL2 MTMR4 MXD1 MYL11 NAIF1 NEIL2 NEURL4 NFATC2IP NPC2 NRL NTNG2 NUCLEOLIN NUFIP2 OCIAD2 ODAD3 ODF2L OGDH P3H1 PABPN1 PAICS PARK7 PBX4 PC PCBD2 PCDH15 PCF11 PDIA4 PDXDC1 PGAP2 PI4K2A PIGN PIGS PIM1 PJA2 PKNOX1 PLCD1 PMM1 PNPLA8 POLN POU2F1 PPP2R1A PRCP PRKCZ PRMT1 PROS1 PRR11 PSME2 QPCTL RAB10 RAB1A RAB3A RAB43 RAB5B RAB8A RABIF RABL3 RALY RBM23 RELB RGPD2 RIMOC1 RNF38 RNF5 RPS6KA2 RRAS RTN4 S100A11 SAMHD1 SARAF SEC14L1 SEH1L SEMA4B SERPINI1 SERTAD2 SF1 SFR1 SGCE SH2D3C SHARPIN SHMT1 SIN3A SIVA1 SLC19A2 SLC25A25 SLC25A42 SLC27A1 SLC2A8 SMAD2 SMOC2 SNAPC2 SNX12 SP1 SP4 SPAG4 SPAG7 SPANXN4 SPATA2L SPATC1L SPTBN4 SPTLC2 SRGAP2C SRP9 ST14 STAG1 STARD9 STAT2 STAT3 STK11 STT3B STUB1 SWT1 SYT2 TBL2 TCEANC TCF25 TEF TESK1 TFB1M TGFBR1 TIGAR TIMM44 TM2D2 TMED4 TMEM192 TMEM216 TMEM256 TMEM53 TMEM80 TMEM87B TMX1 TOM1 TOMM40 TPTE TSACC TSEN34 TSN TSPAN17 TTF2 TUBB TUBD1 UBALD2 UBP1 USP1 USP22 UVRAG VAMP1 VAMP7 VPS26A VPS35 VPS53 WDR12 XPA XPR1 XRCC3 XXYLT1 YPEL5 ZBTB18 ZBTB2 ZBTB32 ZBTB35 ZBTB7C ZCCHC24 ZDHHC5 ZHX3 ZMIZ2 ZMYM5 ZNF438 ZNF484 ZNF557 ZNF706 ZNF716 ZNF727 ZNF736 ZNF91 ZNRF3

Column: mmc3.xlsx-CUT_Tag_CT_patients-SYMBOL
Genes (363): ABCC8 ABHD17B ABHD2 ACAA1 ACSL3 ACTR1A ADD3 ADGRF3 ADRA2C AFG3L2 AGFG2 AK3 AKAP6 ALAD ANKRD10 AP2A1 AP3M2 ATF2 ATP12A ATP5IF1 ATP8B3 AXIN1 B9D1 BAIAP3 BBS7 BCAS3 BLVRB BRAT1 BRD3OS BRF1 CA5B CAPS CARS2 CASP9 CBLB CCDC183 CCDC59 CCM2 CDC27 CDH4 CDK16 CENPX CEP131 CEP152 CEP57L1 CEP85 CERS5 CETN3 CGRRF1 CIC CNOT3 CNTNAP2 COL17A1 COL23A1 COL5A1 COQ10A COQ8A CPA6 CPN1 CREB3L2 CREBRF CS CTNNBIP1 CWH43 CYBA CYLD CYTH2 DAGLB DBP DCAF12L1 DCUN1D4 DDA1 DDX39A DEFB115 DEFB125 DEPDC4 DGLUCY DIABLO DNAJB1 DOLPP1 DRC10 DUX4 EBAG9 EDEM1 EEF2K EEF2KMT EFNA3 EGR1 EIF1 EIF5A ELF1 ELL EMB EMILIN2 ENSA ENTPD7 ENY2 ERG28 ESRRA EVI5 EVI5L FAM117A FAM117B FAM228B FARP2 FBXL12 FBXO24 FER FLYWCH1 FLYWCH2 FMO5 FOXI2 FRG2B FUBP1 GATAD2A GCA GM2A GMDS GNAI2 GNGT2 GPSM3 GRSF1 GUK1 HABP4 HAPSTR1 HDAC4 HDAC6 HDGFL2 HHAT HINFP HLA-DRA HMG20A HMGA1 HMGB2 HMGCR HNRNPC HNRNPL HSD11B1L HSPA13 HSPD1 HUNK IFT27 IL1RAP IL2RB INAFM1 INCA1 ING1 INPP5A INPP5B ISOC2 ITGAV JAG2 KAT6B KCNC3 KCNIP2 KCNMA1 KCTD9 KDM1B KDM4A KHSRP KIAA0825 KLHL26 KLHL31 KMT5C KPNB1 L3MBTL1 LARP1B LEPROT LIN52 LOC102723475 LOC105378947 LRFN4 LRRC42 LUC7L2 LYPD3 MACO1 MAD2L1BP MAMSTR MAP3K11 MAP3K14 MAP3K3 MAP4 MAPKBP1 MBD3L1 MLEC MLH1 MMEL1 MRPL48 MSL2 MTMR4 MXD1 MYL11 NAIF1 NEIL2 NEURL4 NFATC2IP NPC2 NRL NTNG2 NUCLEOLIN NUFIP2 OCIAD2 ODAD3 ODF2L OGDH P3H1 PABPN1 PAICS PARK7 PBX4 PC PCBD2 PCDH15 PCF11 PDIA4 PDXDC1 PGAP2 PI4K2A PIGN PIGS PIM1 PJA2 PKNOX1 PLCD1 PMM1 PNPLA8 POLN POU2F1 PPP2R1A PRCP PRKCZ PRMT1 PROS1 PRR11 PSME2 QPCTL RAB10 RAB1A RAB3A RAB43 RAB5B RAB8A RABIF RABL3 RALY RBM23 RELB RGPD2 RIMOC1 RNF38 RNF5 RPS6KA2 RRAS RTN4 S100A11 SAMHD1 SARAF SEC14L1 SEH1L SEMA4B SERPINI1 SERTAD2 SF1 SFR1 SGCE SH2D3C SHARPIN SHMT1 SIN3A SIVA1 SLC19A2 SLC25A25 SLC25A42 SLC27A1 SLC2A8 SMAD2 SMOC2 SNAPC2 SNX12 SP1 SP4 SPAG4 SPAG7 SPANXN4 SPATA2L SPATC1L SPTBN4 SPTLC2 SRGAP2C SRP9 ST14 STAG1 STARD9 STAT2 STAT3 STK11 STT3B STUB1 SWT1 SYT2 TBL2 TCEANC TCF25 TEF TESK1 TFB1M TGFBR1 TIGAR TIMM44 TM2D2 TMED4 TMEM192 TMEM216 TMEM256 TMEM53 TMEM80 TMEM87B TMX1 TOM1 TOMM40 TPTE TSACC TSEN34 TSN TSPAN17 TTF2 TUBB TUBD1 UBALD2 UBP1 USP1 USP22 UVRAG VAMP1 VAMP7 VPS26A VPS35 VPS53 WDR12 XPA XPR1 XRCC3 XXYLT1 YPEL5 ZBTB18 ZBTB2 ZBTB32 ZBTB35 ZBTB7C ZCCHC24 ZDHHC5 ZHX3 ZMIZ2 ZMYM5 ZNF438 ZNF484 ZNF557 ZNF706 ZNF716 ZNF727 ZNF736 ZNF91 ZNRF3

Column: mmc3.xlsx-CUT_Tag_CpG_patients-ENSEMBL
Genes (1291): AARS1 ABCA5 ABCA6 ABCB8 ABHD2 ABHD3 ABI1 ABTB2 ACIN1 ACOT7 ACSL3 ACSS2 ACTL6A ACTMAP ACTR1A ACTR5 ADAM12 ADAM19 ADAP2 ADI1 ADK ADO ADORA2A ADRA2C ADSS2 AFAP1 AFG3L2 AGFG2 AGK AGO2 AGPAT1 AHCTF1 AHCYL2 AHDC1 AIM2 AKAP13 AKAP6 AKAP8 AKAP8L AKT2 ALAD ALDH16A1 ALDH3A1 ALDH4A1 ALDH5A1 ALG1 ALKBH5 ALKBH7 AMACR AMN1 AMPD3 AMZ2 ANAPC4 ANAPC5 ANGEL2 ANKHD1 ANKRA2 ANKRD10 ANKRD27 ANKRD33B ANKRD54 ANXA4 AP1S2 AP1S3 AP2A1 AP3D1 AP3M2 APEH APEX1 APOLTP APOM ARHGAP24 ARHGAP25 ARHGAP35 ARHGEF37 ARID2 ARID4A ARID4B ARL16 ARL5A ARL6IP1 ARMC5 ARNT ARPC5 ARRB2 ASB7 ASB8 ASCC2 ASF1B ATAD2 ATF2 ATF7IP ATG10 ATG2A ATOSA ATP11A ATP12A ATP2B1 ATP5F1E ATP5PD ATP6V0E2 ATP8A1 ATP8B3 ATXN7L3 AXIN1 AZIN2 B3GNT7 B9D1 BABAM1 BACH1 BACH2 BAIAP3 BANP BASP1 BATF BBS9 BCAR3 BCAS3 BCL11A BCL2 BET1L BICD2 BICDL1 BIRC2 BIRC3 BLTP2 BMF BPGM BPHL BRD2 BRD3OS BRF1 BRPF1 BRSK2 BTN2A1 C10orf143 C16orf46 C17orf67 C1GALT1 C1QTNF6 C2CD3 CA5A CAB39 CAB39L CACFD1 CACNA1D CACUL1 CALCOCO2 CALM2 CALR CAMK2B CAND1 CANX CAP1 CAPS CARD19 CARM1 CARS2 CASP2 CASP3 CASP8AP2 CASP9 CAT CATSPERG CBLC CBR4 CBX3 CBX5 CC2D1B CCDC138 CCDC174 CCDC183 CCDC32 CCDC61 CCDC69 CCDC82 CCDC9 CCHCR1 CCL3 CCND3 CCNE1 CCNYL1 CCSER2 CD247 CD40LG CD55 CD69 CD80 CD82 CD83 CDC34 CDC42 CDC42EP3 CDIPT CDK16 CDK19 CDK4 CDKN2D CDS2 CDV3 CEMIP2 CENPX CEP120 CEP131 CEP20 CEP85 CERS5 CFAP410 CFAP97 CGGBP1 CGRRF1 CHD6 CHMP3 CHMP5 CHORDC1 CHRAC1 CHTOP CIAO1 CIB1 CIC CITED4 CKS1B CKS2 CLDND2 CLIC4 CLMB CLSPN CLTRN CNDP2 CNEP1R1 CNGA4 CNOT1 CNOT3 CNOT8 CNOT9 CNST CNTNAP2 COA1 COL23A1 COL9A3 COP1 COPZ1 COQ10B COQ8A CORO1C COX14 CPD CREB3 CREB3L2 CREBRF CROCC CROT CRYL1 CS CSK CSNK1A1 CSNK1G3 CST7 CTDNEP1 CTNNBIP1 CTNS CUL3 CUX1 CWH43 CXCR5 CXXC1 CYB5A CYLD CYP2R1 CYTH2 DAB2IP DAG1 DAPP1 DBP DCAF12L1 DCAF13 DCAF8 DCLK1 DCTN4 DCUN1D4 DCXR DDIT4 DDX10 DDX39A DDX42 DDX54 DDX6 DEFB115 DEFB125 DENND4A DEPDC4 DERL3 DESI2 DGLUCY DHODH DHTKD1 DHX34 DIABLO DIPK1A DIPK2A DIXDC1 DKKL1 DLEC1 DLG2 DLG4 DLGAP1 DLL1 DNAJB1 DNAJC21 DNAJC28 DNLZ DNM1L DNM2 DOLPP1 DOP1B DRC10 DTNB DTX1 DUSP10 DUSP22 DUX4 DXO DYNLL1 DYNLT1 DYRK1A DZANK1 E2F3 EAF2 EARS2 EBAG9 EBNA1BP2 ECE1 ECRG4 EDEM1 EDEM3 EEF1A1 EEF1G EEF2K EEF2KMT EEIG1 EFHC1 EGLN2 EGR1 EHD1 EIF1 EIF1AX EIF4B EIF4G2 EIF5A ELK1 ELL ELOA ELP6 EMB EMILIN2 EMP3 ENO4 ENPP6 ENSA ENTPD7 EPB41L5 EPC2 EPHA6 EPS15L1 ERAP1 ERCC1 ERCC4 ERG28 ESCO2 ESR1 ESRRA ESYT1 ETV5 ETV6 EVI5 EVI5L FAM117A FAM193A FAM227B FAM228B FAM53C FAM76A FAM76B FAM86B2 FARP2 FASLG FBRS FBXL12 FBXL17 FBXO10 FBXO24 FBXO27 FBXO46 FBXO5 FCHO1 FCHSD2 FCRL3 FCRL4 FDX1 FDXR FER FEZ1 FGD2 FIS1 FLT4 FLYWCH1 FLYWCH2 FNBP1 FNBP4 FNDC11 FOCAD FOXP1 FRG2B FRYL FSTL5 FUT8 FXR2 FYTTD1 G3BP2 GALNT6 GANC GARNL3 GART GATAD2A GCA GCSH GDF5 GGCT GLCCI1 GLIPR1L2 GM2A GMCL1 GNAI2 GNG2 GNGT2 GNL3 GNPTAB GOLGA2 GOLGA7 GORASP2 GPAT4 GPBP1 GPBP1L1 GPI GPR132 GPSM3 GPT2 GPX4 GRB2 GRHL2 GRHPR GRK5 GRK6 GRSF1 GSDMA GSTA4 GSTZ1 GTF3A GTPBP1 GUCD1 GUK1 HACL1 HAPSTR1 HBP1 HDAC1 HDAC4 HDAC6 HDAC7 HDGFL2 HDIP1 HDLBP HFM1 HHAT HIGD2A HINFP HIVEP3 HLA-DRB1 HLA-DRB5 HMBOX1 HMG20A HMG20B HMGA1 HMGB1 HMGB2 HNF1B HNRNPA0 HNRNPC HNRNPL HNRNPR HNRNPUL1 HNRNPUL2 HP1BP3 HSCB HSD17B12 HSD17B4 HSF2 HSPA13 HSPA1B HSPA8 HSPH1 HYCC1 IBA57 ICAM2 ICE1 ICOS IDI1 IFFO2 IFNAR1 IFNGR2 IFT122 IFT25 IFT27 IKBIP IKBKG IKZF1 IL10RA IL17REL IL4R ILK IMPA2 INAFM1 ING1 ING5 INPP5A INPP5F INTS3 INTS9 IQGAP1 IQSEC1 IQUB IRGQ ITGAE ITSN1 IZUMO4 JADE2 JAG2 JAK1 JUN KANSL1 KANSL1L KASH5 KAT6B KATNB1 KATNIP KBTBD3 KBTBD7 KCNN3 KCNN4 KCNQ4 KCTD21 KCTD7 KCTD9 KDM1B KDM3A KDM4A KDM4B KDM8 KHSRP KIAA0825 KIF20A KIFC1 KLF9 KLHL26 KMT2E KMT5A KMT5C KPNB1 KRI1 L3MBTL1 LACTB LAMTOR4 LAPTM4A LARP4B LCP2 LDLRAD4 LEMD3 LENG1 LENG9 LEPROT LIAT1 LILRB1 LIN52 LIPA LIX1L LLGL2 LMAN1 LMF2 LMNA LOC102723475 LOC114841035 LONRF1 LOXL2 LPP LRFN3 LRRC27 LRRC31 LRRK1 LSS LTBP4 LY75 LYN LYPD3 LYRM7 LYST MAD2L1BP MAEL MAFA MALT1 MAML2 MAMSTR MAN2A1 MAP2K7 MAP3K11 MAP3K14 MAP3K3 MAP3K9 MAP4 MAPK1 MAPK8 MAPKAPK2 MAPKBP1 MARK2 MATCAP1 MBD3L1 MCM5 MCTP2 MDFIC MDGA1 ME2 MED13L MED15 MESP2 METTL13 METTL21A MEX3C MFSD11 MGAT1 MIB1 MIER1 MIS12 MLF2 MLH1 MMAB MMP7 MMP8 MMS19 MON1B MPC1 MPC2 MPHOSPH9 MPV17L2 MRPL18 MRPL30 MRPL54 MRPS18A MRPS27 MRTFA MS4A7 MSANTD4 MSL3 MSMO1 MTHFD2 MTMR12 MTMR3 MTMR4 MTRES1 MUC6 MXD1 MXD4 MYH9 MYL11 MYO1E MYO9B MYPOP NAA80 NABP1 NADK2 NAIF1 NAMPT NAPA NASP NCF2 NCOA2 NCOR2 NDE1 NDRG1 NDST2 NDUFS8 NDUFV3 NEDD9 NEK6 NEK8 NEMP1 NF2 NFAT5 NFKB2 NFKBIE NFYA NINJ2 NKTR NMT1 NOC3L NOL11 NOLC1 NOP56 NOSIP NPAT NPC2 NPM1 NPTN NPTX2 NR1D2 NRL NT5C3A NTNG2 NTPCR NUB1 NUBP1 NUBP2 NUCKS1 NUCLEOLIN NUDT16 NUDT21 NUMB OARD1 OCEL1 ODAD3 OGDH OIP5 OPA3 ORAI2 ORMDL2 OS9 OSBP OXSR1 P3H1 P4HA1 P4HB PABPC1 PABPN1 PAF1 PAICS PAIP2B PANK2 PAPOLG PARK7 PARN PARP15 PARP6 PARS2 PBX4 PC PCBD2 PCBP2 PCF11 PCGF5 PCSK4 PDCD5 PDCL3 PDE10A PDIA4 PDSS1 PDXDC1 PDZD7 PEA15 PER1 PEX10 PFKFB4 PGAP2 PGRMC2 PHF1 PHF19 PHKG2 PI4K2A PI4KB PIAS1 PIDD1 PIGF PIGV PIK3C2B PIM1 PIM2 PIP4P1 PIP5K1B PIPOX PITRM1 PJA2 PJVK PKM PKNOX1 PLAAT2 PLAC8 PLCD1 PLEC PLEK PLEKHG1 PLEKHG4B PLK3 PLXNA1 PLXNC1 PMAIP1 PMM1 PMS1 PNKP PNOC PNPLA8 POLA2 POLD1 POLG POLM POLN POLR1E POLR3B POU2F1 POU2F2 POU5F1 PPA1 PPFIA1 PPM1B PPM1J PPOX PPP1R15B PPP1R16B PPP1R3E PPP2CA PPP2R1A PPP2R2D PPP2R5A PPP2R5C PPP3CA PPP4R4 PPTC7 PQBP1 PRDM2 PRG2 PRICKLE3 PRKACA PRKAG2 PRKCB PRKCH PRKCZ PRMT1 PRMT2 PROS1 PRPF40A PRR11 PRR16 PRRC2A PRSS36 PRXL2B PSME2 PSME3IP1 PSMG1 PTBP1 PTBP3 PTER PTGIS PTPN1 PTPN12 PTPRJ PTRH1 PUDP PUM2 PWWP2A QPCT QPCTL QTGAL QTMAN R3HDM1 RAB10 RAB14 RAB1A RAB28 RAB30 RAB3A RAB40B RAB43 RAB5B RAB8A RABEP2 RABEPK RABIF RAC2 RAD51B RALBP1 RALY RAMP3 RAP2A RAPGEF1 RARA RASGEF1B RASSF2 RBFA RBM14-RBM4 RBM17 RBM19 RBM23 RBM4B RBM6 RBX1 RELB RETREG3 RFFL RFWD3 RFX1 RFX5 RGS18 RHEX RHOA RHOG RIC1 RIMOC1 RIN2 RMDN1 RNF138 RNF44 RNF6 ROCK1 ROR1 RP2 RPGRIP1 RPL26 RPL28 RPRD2 RPS6KA2 RRAS RRBP1 RSRC2 RSRP1 RSU1 RTN4 RUSC1 RUVBL2 S100A11 S100A16 SAC3D1 SACS SAE1 SAFB SAMD4B SAMSN1 SAMTOR SAP130 SAP18 SARAF SARS2 SCAF11 SCAI SCAMP4 SCARB1 SCYL3 SDCCAG8 SDHB SDR39U1 SEC14L1 SEC61A1 SEC61A2 SELENOF SELENOI SEMA4A SENP8 SEPTIN9 SERBP1 SERPINI1 SERTAD1 SERTAD2 SERTAD3 SESN1 SETD3 SETD9 SETX SF1 SFR1 SGCD SGCE SH2B3 SH2D3A SH2D3C SH3GLB2 SHF SHISA7 SHLD2 SIN3A SINHCAF SIPA1L3 SIRAL2 SIVA1 SKA1 SKA2 SKI SKIC3 SKIL SLA SLAIN2 SLBP SLC16A11 SLC16A13 SLC19A2 SLC1A4 SLC23A2 SLC25A25 SLC25A28 SLC25A35 SLC25A36 SLC27A1 SLC27A3 SLC2A1 SLC2A8 SLC30A1 SLC39A10 SLC50A1 SLC60A2 SLC66A3 SLC9A8 SLTM SMAD2 SMARCE1 SMDT1 SMG9 SMIM7 SMNDC1 SNAPC2 SND1 SNRNP70 SNTG1 SNX25 SNX8 SOCS3 SOS1 SP1 SP2 SP4 SPAG4 SPAG7 SPAST SPATA1 SPATC1L SPG7 SPHK2 SPOP SPTBN4 SPTLC2 SREBF1 SRGAP2 SRGAP2C SRRM1 SRSF3 SRSF7 SSPN SSTR3 ST13 STAG1 STARD9 STAT2 STAT3 STIP1 STK11 STK40 STMN3 STN1 STPG2 STRBP STT3B STX12 STXBP3 STYX SUCO SUGP2 SWSAP1 SWT1 SYNCRIP SYNDIG1L SYNGR4 SYPL1 SYT2 SYTL3 SYVN1 TAF15 TAOK2 TASOR TBC1D16 TBC1D17 TBC1D25 TBC1D8 TBCB TBCCD1 TBL2 TBP TCAIM TCF3 TCF4 TCF7 TCTN1 TCTN3 TDRD3 TEC TEDC1 TERF1 TESK1 TESK2 TFAM TFB1M TFE3 TGFBR1 TGIF1 THAP8 THG1L THRAP3 TIGIT TIMM44 TIPARP TIPIN TLCD1 TLE3 TLE4 TLR9 TM2D2 TM2D3 TMBIM1 TMED1 TMEM123 TMEM131L TMEM163 TMEM167A TMEM184B TMEM187 TMEM201 TMEM256 TMEM39B TMEM50A TMEM60 TMEM63C TMEM65 TMEM80 TMEM87B TMIGD3 TMPRSS6 TNFAIP3 TNFAIP8 TNFRSF8 TNFSF4 TNIP1 TNIP2 TOM1 TOM1L2 TOMM40 TOP1 TP53RK TPRN TPTE TRAF1 TRAF3IP2 TRAK1 TRANK1 TRAPPC2 TRAPPC6A TRIM24 TRIM28 TRIM34 TRIM37 TRIM55 TRIM8 TSACC TSEN34 TSN TSNARE1 TSNAXIP1 TSPAN17 TSPAN3 TSPAN33 TSSC4 TSTD2 TTBK2 TUBA1A TUBA1B TUBB8B TVP23A TYW1 TYW1B U2AF2 UBALD2 UBE2G1 UBE2Q1 UBP1 UCP2 UFM1 UQCRC2 USF3 USO1 USP11 USP17L22 USP22 USP5 UVRAG UVSSA VAMP1 VAMP7 VAPA VASP VAV1 VDAC2 VOPP1 VPS13A VPS26A VPS26C VPS35 VPS37C VPS4A VPS53 WARS1 WASF2 WDFY2 WDFY4 WDR12 WDR81 WEE1 WNK1 WNT5B WSB2 WWOX XPO7 XPR1 XRCC3 XRCC5 XRCC6 XYLT1 YJU2 YPEL1 YPEL5 YWHAB YWHAG ZBTB17 ZBTB18 ZBTB2 ZBTB20 ZBTB3 ZBTB35 ZBTB40 ZBTB41 ZBTB5 ZC3H12A ZC3H12D ZCCHC8 ZDHHC12 ZFAND4 ZFC3H1 ZFP1 ZFP41 ZFPM1 ZFYVE1 ZHX3 ZKSCAN5 ZMYM5 ZNF250 ZNF280B ZNF287 ZNF302 ZNF322 ZNF354A ZNF367 ZNF414 ZNF43 ZNF436 ZNF444 ZNF473 ZNF557 ZNF564 ZNF565 ZNF574 ZNF584 ZNF589 ZNF627 ZNF639 ZNF7 ZNF706 ZNF716 ZNF721 ZNF737 ZNF763 ZNF768 ZNF77 ZNF784 ZNF786 ZNF787 ZNF808 ZNF816-ZNF321P ZNF837 ZNF846 ZNRF2 ZNRF3 ZSCAN32

Column: mmc3.xlsx-CUT_Tag_CpG_patients-SYMBOL
Genes (1291): AARS1 ABCA5 ABCA6 ABCB8 ABHD2 ABHD3 ABI1 ABTB2 ACIN1 ACOT7 ACSL3 ACSS2 ACTL6A ACTMAP ACTR1A ACTR5 ADAM12 ADAM19 ADAP2 ADI1 ADK ADO ADORA2A ADRA2C ADSS2 AFAP1 AFG3L2 AGFG2 AGK AGO2 AGPAT1 AHCTF1 AHCYL2 AHDC1 AIM2 AKAP13 AKAP6 AKAP8 AKAP8L AKT2 ALAD ALDH16A1 ALDH3A1 ALDH4A1 ALDH5A1 ALG1 ALKBH5 ALKBH7 AMACR AMN1 AMPD3 AMZ2 ANAPC4 ANAPC5 ANGEL2 ANKHD1 ANKRA2 ANKRD10 ANKRD27 ANKRD33B ANKRD54 ANXA4 AP1S2 AP1S3 AP2A1 AP3D1 AP3M2 APEH APEX1 APOM ARHGAP24 ARHGAP25 ARHGAP35 ARHGEF37 ARID2 ARID4A ARID4B ARL16 ARL5A ARL6IP1 ARMC5 ARNT ARPC5 ARRB2 ASB7 ASB8 ASCC2 ASF1B ATAD2 ATF2 ATF7IP ATG10 ATG2A ATOSA ATP11A ATP12A ATP2B1 ATP5F1E ATP5PD ATP6V0E2 ATP8A1 ATP8B3 ATXN7L3 AXIN1 AZIN2 B3GNT7 B9D1 BABAM1 BACH1 BACH2 BAIAP3 BANP BASP1 BATF BBS9 BCAR3 BCAS3 BCL11A BCL2 BET1L BICD2 BICDL1 BIRC2 BIRC3 BLTP2 BMF BPGM BPHL BRD2 BRD3OS BRF1 BRPF1 BRSK2 BTN2A1 C10orf143 C16orf46 C17orf67 C1GALT1 C1QTNF6 C2CD3 CA5A CAB39 CAB39L CACFD1 CACNA1D CACUL1 CALCOCO2 CALM2 CALR CAMK2B CAND1 CANX CAP1 CAPS CARD19 CARM1 CARS2 CASP2 CASP3 CASP8AP2 CASP9 CAT CATSPERG CBLC CBR4 CBX3 CBX5 CC2D1B CCDC138 CCDC174 CCDC183 CCDC32 CCDC61 CCDC69 CCDC82 CCDC9 CCHCR1 CCL3 CCND3 CCNE1 CCNYL1 CCSER2 CD247 CD40LG CD55 CD69 CD80 CD82 CD83 CDC34 CDC42 CDC42EP3 CDIPT CDK16 CDK19 CDK4 CDKN2D CDS2 CDV3 CEMIP2 CENPX CEP120 CEP131 CEP20 CEP85 CERS5 CFAP410 CFAP97 CGGBP1 CGRRF1 CHD6 CHMP3 CHMP5 CHORDC1 CHRAC1 CHTOP CIAO1 CIB1 CIC CITED4 CKS1B CKS2 CLDND2 CLIC4 CLMB CLSPN CLTRN CNDP2 CNEP1R1 CNGA4 CNOT1 CNOT3 CNOT8 CNOT9 CNST CNTNAP2 COA1 COL23A1 COL9A3 COP1 COPZ1 COQ10B COQ8A CORO1C COX14 CPD CREB3 CREB3L2 CREBRF CROCC CROT CRYL1 CS CSK CSNK1A1 CSNK1G3 CST7 CTDNEP1 CTNNBIP1 CTNS CUL3 CUX1 CWH43 CXCR5 CXXC1 CYB5A CYLD CYP2R1 CYTH2 DAB2IP DAG1 DAPP1 DBP DCAF12L1 DCAF13 DCAF8 DCLK1 DCTN4 DCUN1D4 DCXR DDIT4 DDX10 DDX39A DDX42 DDX54 DDX6 DEFB115 DEFB125 DENND4A DEPDC4 DERL3 DESI2 DGLUCY DHODH DHTKD1 DHX34 DIABLO DIPK1A DIPK2A DIXDC1 DKKL1 DLEC1 DLG2 DLG4 DLGAP1 DLL1 DNAJB1 DNAJC21 DNAJC28 DNLZ DNM1L DNM2 DOLPP1 DOP1B DRC10 DTNB DTX1 DUSP10 DUSP22 DUX4 DXO DYNLL1 DYNLT1 DYRK1A DZANK1 E2F3 EAF2 EARS2 EBAG9 EBNA1BP2 ECE1 ECRG4 EDEM1 EDEM3 EEF1A1 EEF1G EEF2K EEF2KMT EEIG1 EFHC1 EGLN2 EGR1 EHD1 EIF1 EIF1AX EIF4B EIF4G2 EIF5A ELK1 ELL ELOA ELP6 EMB EMILIN2 EMP3 ENO4 ENPP6 ENSA ENTPD7 EPB41L5 EPC2 EPHA6 EPS15L1 ERAP1 ERCC1 ERCC4 ERG28 ESCO2 ESR1 ESRRA ESYT1 ETV5 ETV6 EVI5 EVI5L FAM117A FAM193A FAM227B FAM228B FAM76A FAM76B FAM86B2 FARP2 FASLG FBRS FBXL12 FBXL17 FBXO10 FBXO24 FBXO27 FBXO46 FBXO5 FCHO1 FCHSD2 FCRL3 FCRL4 FDX1 FDXR FER FEZ1 FGD2 FIS1 FLT4 FLYWCH1 FLYWCH2 FNBP1 FNBP4 FNDC11 FOCAD FOXP1 FRG2B FRYL FSTL5 FUT8 FXR2 FYTTD1 G3BP2 GALNT6 GANC GARNL3 GART GATAD2A GCA GCSH GDF5 GGCT GLCCI1 GLIPR1L2 GM2A GMCL1 GNAI2 GNG2 GNGT2 GNL3 GNPTAB GOLGA2 GOLGA7 GORASP2 GPAT4 GPBP1 GPBP1L1 GPI GPR132 GPSM3 GPT2 GPX4 GRB2 GRHL2 GRHPR GRK5 GRK6 GRSF1 GSDMA GSTA4 GSTZ1 GTF3A GTPBP1 GUCD1 GUK1 HACL1 HAPSTR1 HBP1 HDAC1 HDAC4 HDAC6 HDAC7 HDGFL2 HDIP1 HDLBP HFM1 HHAT HIGD2A HINFP HIVEP3 HLA-DRB1 HLA-DRB5 HMBOX1 HMG20A HMG20B HMGA1 HMGB1 HMGB2 HNF1B HNRNPA0 HNRNPC HNRNPL HNRNPR HNRNPUL1 HNRNPUL2 HOMEZ HP1BP3 HSCB HSD17B12 HSD17B4 HSF2 HSPA13 HSPA1B HSPA8 HSPH1 HYCC1 IBA57 ICAM2 ICE1 ICOS IDI1 IFFO2 IFNAR1 IFNGR2 IFT122 IFT25 IFT27 IKBIP IKBKG IKZF1 IL10RA IL17REL IL4R ILK IMPA2 INAFM1 ING1 ING5 INPP5A INPP5F INTS3 INTS9 IQGAP1 IQSEC1 IQUB IRGQ ITGAE ITSN1 IZUMO4 JADE2 JAG2 JAK1 JUN KANSL1 KANSL1L KASH5 KAT6B KATNB1 KATNIP KBTBD3 KBTBD7 KCNN3 KCNN4 KCNQ4 KCTD21 KCTD7 KCTD9 KDM1B KDM3A KDM4A KDM4B KDM8 KHSRP KIAA0825 KIF20A KIFC1 KLF9 KLHL26 KMT2E KMT5A KMT5C KPNB1 KRI1 L3MBTL1 LACTB LAMTOR4 LAPTM4A LARP4B LCP2 LDLRAD4 LEMD3 LENG1 LENG9 LEPROT LIAT1 LILRB1 LIN52 LIPA LIX1L LLGL2 LMAN1 LMF2 LMNA LOC102723475 LOC105378947 LOC114841035 LONRF1 LOXL2 LPP LRFN3 LRRC27 LRRC31 LRRC74BNL LRRK1 LSS LTBP4 LY75 LYN LYPD3 LYRM7 LYST MAD2L1BP MAEL MAFA MALT1 MAML2 MAMSTR MAN2A1 MAP2K7 MAP3K11 MAP3K14 MAP3K3 MAP3K9 MAP4 MAPK1 MAPK8 MAPKAPK2 MAPKBP1 MARK2 MATCAP1 MBD3L1 MCM5 MCTP2 MDFIC MDGA1 ME2 MED13L MED15 MESP2 METTL13 METTL21A MEX3C MFSD11 MGAT1 MIB1 MIER1 MIS12 MLF2 MLH1 MMAB MMP7 MMP8 MMS19 MON1B MPC1 MPC2 MPHOSPH9 MPV17L2 MRPL18 MRPL30 MRPL54 MRPS18A MRPS27 MRTFA MS4A7 MSANTD4 MSL3 MSMO1 MTHFD2 MTMR12 MTMR3 MTMR4 MTRES1 MUC6 MXD1 MXD4 MYH9 MYL11 MYO1E MYO9B MYPOP NAA80 NABP1 NADK2 NAIF1 NAMPT NAPA NASP NCF2 NCOA2 NCOR2 NDE1 NDRG1 NDST2 NDUFS8 NDUFV3 NEDD9 NEK6 NEK8 NEMP1 NF2 NFAT5 NFKB2 NFKBIE NFYA NINJ2 NKTR NMT1 NOC3L NOL11 NOLC1 NOP56 NOSIP NPAT NPC2 NPM1 NPTN NPTX2 NR1D2 NRL NT5C3A NTNG2 NTPCR NUB1 NUBP1 NUBP2 NUCKS1 NUCLEOLIN NUDT16 NUDT21 NUMB OARD1 OCEL1 ODAD3 OGDH OIP5 OPA3 ORAI2 ORMDL2 OS9 OSBP OXSR1 P3H1 P4HA1 P4HB PABPC1 PABPN1 PAF1 PAICS PAIP2B PANK2 PAPOLG PARK7 PARN PARP15 PARP6 PARS2 PBX4 PC PCBD2 PCBP2 PCF11 PCGF5 PCSK4 PDCD5 PDCL3 PDE10A PDIA4 PDSS1 PDXDC1 PDZD7 PEA15 PER1 PEX10 PFKFB4 PGAP2 PGRMC2 PHF1 PHF19 PHKG2 PI4K2A PI4KB PIAS1 PIDD1 PIGF PIGV PIK3C2B PIM1 PIM2 PIP4P1 PIP5K1B PIPOX PITRM1 PJA2 PJVK PKM PKNOX1 PLAAT2 PLAC8 PLCD1 PLEC PLEK PLEKHG1 PLEKHG4B PLK3 PLXNA1 PLXNC1 PMAIP1 PMM1 PMS1 PNKP PNOC PNPLA8 POLA2 POLD1 POLG POLM POLN POLR1E POLR3B POU2F1 POU2F2 POU5F1 PPA1 PPFIA1 PPM1B PPM1J PPOX PPP1R15B PPP1R16B PPP1R3E PPP2CA PPP2R1A PPP2R2D PPP2R5A PPP2R5C PPP3CA PPP4R4 PPTC7 PQBP1 PRDM2 PRG2 PRICKLE3 PRKACA PRKAG2 PRKCB PRKCH PRKCZ PRMT1 PRMT2 PROS1 PRPF40A PRR11 PRR16 PRRC2A PRSS36 PRXL2B PSME2 PSME3IP1 PSMG1 PTBP1 PTBP3 PTER PTGIS PTPN1 PTPN12 PTPRJ PTRH1 PUDP PUM2 PWWP2A QPCT QPCTL QTGAL QTMAN R3HDM1 RAB10 RAB14 RAB1A RAB28 RAB30 RAB3A RAB40B RAB43 RAB5B RAB8A RABEP2 RABEPK RABIF RAC2 RAD51B RALBP1 RALY RAMP3 RAP2A RAPGEF1 RARA RASGEF1B RASSF2 RBFA RBM14-RBM4 RBM17 RBM19 RBM23 RBM4B RBM6 RBX1 RELB RETREG3 RFFL RFWD3 RFX1 RFX5 RGS18 RHEX RHOA RHOG RIC1 RIMOC1 RIN2 RMDN1 RNF138 RNF44 RNF6 ROCK1 ROR1 RP2 RPGRIP1 RPL26 RPL28 RPRD2 RPS6KA2 RRAS RRBP1 RSRC2 RSRP1 RSU1 RTN4 RUSC1 RUVBL2 S100A11 S100A16 SAC3D1 SACS SAE1 SAFB SAMD4B SAMSN1 SAMTOR SAP130 SAP18 SARAF SARS2 SCAF11 SCAI SCAMP4 SCARB1 SCYL3 SDCCAG8 SDHB SDR39U1 SEC14L1 SEC61A1 SEC61A2 SELENOF SELENOI SEMA4A SENP8 SEPTIN9 SERBP1 SERPINI1 SERTAD1 SERTAD2 SERTAD3 SESN1 SETD3 SETD9 SETX SF1 SFR1 SGCD SGCE SH2B3 SH2D3A SH2D3C SH3GLB2 SHF SHISA7 SHLD2 SIN3A SINHCAF SIPA1L3 SIRAL2 SIVA1 SKA1 SKA2 SKI SKIC3 SKIL SLA SLAIN2 SLBP SLC16A11 SLC16A13 SLC19A2 SLC1A4 SLC23A2 SLC25A25 SLC25A28 SLC25A35 SLC25A36 SLC27A1 SLC27A3 SLC2A1 SLC2A8 SLC30A1 SLC39A10 SLC50A1 SLC60A2 SLC66A3 SLC9A8 SLTM SMAD2 SMARCE1 SMDT1 SMG9 SMIM7 SMNDC1 SNAPC2 SND1 SNRNP70 SNTG1 SNX25 SNX8 SOCS3 SOS1 SP1 SP2 SP4 SPAG4 SPAG7 SPAST SPATA1 SPATC1L SPHK2 SPOP SPTBN4 SPTLC2 SREBF1 SRGAP2 SRGAP2C SRRM1 SRSF3 SRSF7 SSPN SSTR3 ST13 STAG1 STARD9 STAT2 STAT3 STIP1 STK11 STK40 STMN3 STN1 STPG2 STRBP STT3B STX12 STXBP3 STYX SUCO SUGP2 SWSAP1 SWT1 SYNCRIP SYNDIG1L SYNGR4 SYPL1 SYT2 SYTL3 SYVN1 TAF15 TAOK2 TASOR TBC1D16 TBC1D17 TBC1D25 TBC1D8 TBCB TBCCD1 TBL2 TBP TCAIM TCF3 TCF4 TCF7 TCTN1 TCTN3 TDRD3 TEC TEDC1 TERF1 TESK1 TESK2 TFAM TFB1M TFE3 TGFBR1 TGIF1 THAP8 THG1L THRAP3 TIGIT TIMM44 TIPARP TIPIN TLCD1 TLE3 TLE4 TLR9 TM2D2 TM2D3 TMBIM1 TMED1 TMEM123 TMEM131L TMEM163 TMEM167A TMEM184B TMEM187 TMEM201 TMEM256 TMEM39B TMEM50A TMEM60 TMEM63C TMEM65 TMEM80 TMEM87B TMIGD3 TMPRSS6 TNFAIP3 TNFAIP8 TNFRSF8 TNFSF4 TNIP1 TNIP2 TOM1 TOM1L2 TOMM40 TOP1 TP53RK TPRN TPTE TRAF1 TRAF3IP2 TRAK1 TRANK1 TRAPPC2 TRAPPC6A TRIM24 TRIM28 TRIM34 TRIM37 TRIM55 TRIM8 TSACC TSEN34 TSN TSNARE1 TSNAXIP1 TSPAN17 TSPAN3 TSPAN33 TSSC4 TSTD2 TTBK2 TUBA1A TUBA1B TUBB8B TVP23A TYW1 TYW1B U2AF2 UBALD2 UBE2G1 UBE2Q1 UBP1 UCP2 UFM1 UQCRC2 USF3 USO1 USP11 USP17L22 USP22 USP5 UVRAG UVSSA VAMP1 VAMP7 VAPA VASP VAV1 VDAC2 VOPP1 VPS13A VPS26A VPS26C VPS35 VPS37C VPS4A VPS53 WARS1 WASF2 WDFY2 WDFY4 WDR12 WDR81 WEE1 WNK1 WNT5B WSB2 WWOX XPO7 XPR1 XRCC3 XRCC5 XRCC6 XYLT1 YJU2 YPEL1 YPEL5 YWHAB YWHAG ZBTB17 ZBTB18 ZBTB2 ZBTB20 ZBTB3 ZBTB35 ZBTB40 ZBTB41 ZBTB5 ZC3H12A ZC3H12D ZCCHC8 ZDHHC12 ZFAND4 ZFC3H1 ZFP1 ZFP41 ZFPM1 ZFYVE1 ZHX3 ZKSCAN5 ZMYM5 ZNF250 ZNF280B ZNF287 ZNF302 ZNF322 ZNF354A ZNF367 ZNF414 ZNF43 ZNF436 ZNF444 ZNF473 ZNF557 ZNF564 ZNF565 ZNF574 ZNF584 ZNF589 ZNF627 ZNF639 ZNF7 ZNF706 ZNF716 ZNF721 ZNF737 ZNF763 ZNF768 ZNF77 ZNF784 ZNF786 ZNF787 ZNF808 ZNF816-ZNF321P ZNF837 ZNF846 ZNRF2 ZNRF3 ZSCAN32
